Paper: PMC7031647
Gene lists read by software from the paper's tables and supplementary files (Rummagene). Names were converted to human gene symbols, whatever the organism studied; row order is not kept.

Column: SCT3-9-351.nxml--Marker
Caption: for CD45, CD34, CD31, CD14, and the human leukocyte antigen complex DR (HLA‐DR) (Table **2**)  Immunophenotypic profile of AMSCs from pregnant control and gestational diabetes mellitus (GDM) womenCD90CD73CD105CD45CD34CD31CD14
Genes (6): CD34, CD14, NT5E, PTPRC, THY1, PECAM1
